Gene lists read by software from the paper's tables and supplementary files (Rummagene). Names were converted to human gene symbols, whatever the organism studied; row order is not kept.

Genes (43): EVA1A ALDH1A2 IDO2 SLC5A7 SLC1A1 DPYS MYO10 EYA4 COL25A1 COL27A1 SV2C RAPH1 DCHS1 ZFYVE9 DNAH14 HYKK ADAM29 FAT3 LCA5L IGFALS B4GALNT4 GCNT4 ARHGEF26 UNC13A PSMA6 MUCL3 PTPN3 ABI3BP CACNA1C SGCD MGAM2 ADGRV1 C16orf89 FSIP2 CASP14 ERBB3 PRAME ENPP1 CCN4 TRPM1 PRPH2 SVIL TMT1A
Column: BJH-193-160-s001.xlsx-PostASCT_vs_EOC6-Gene_id

Genes (42): COL27A1 PTPN3 UNC13A CACNA1C CASP14 ADAM29 GCNT4 B4GALNT4 PRAME ADGRV1 SLC5A7 TMT1A ZFYVE9 ALDH1A2 ERBB3 SV2C FAT3 SVIL DNAH14 EYA4 TRPM1 ARHGEF26 COL25A1 IDO2 C16orf89 PRPH2 CCN4 MYO10 SGCD MUCL3 DPYS PSMA6 EVA1A LCA5L HYKK ABI3BP SLC1A1 FSIP2 ENPP1 DCHS1 IGFALS RAPH1
Column: BJH-193-160-s001.xlsx-PostASCT_vs_EOC6-Associated_Gene_Name

Genes (2134): NBEAL1 ITM2C MYO15A AFF3 TXLNG COL19A1 PTPRT SLC32A1 CDKL2 TMC1 CTCFL KCNU1 C6orf132 RIF1 CELF2 KATNB1 ASPH FAT4 PIWIL2 BPGM GRM1 CYP4F3 HECTD2 GDPD5 ZNF440 VPS13A MUC16 AFDN EFR3B ITGA11 CCDC15 CASD1 ABCA4 DEK SHOC2 PANX2 KLRC2 MUC5AC NQO1 KAT6B RIOK1 TRPM1 USP1 TTLL8 CYP2C9 SMIM14 HEPH POTEF ACMSD FNIP2 TNFSF14 GSTA5 CNGB1 CNTN4 METTL15 DBP WNT3A GLYAT OGA PDILT ANXA13 HMGCS2 FAM217B ANKRD36C ALG13 ACTC1 POTEC FAM185A ERCC4 YIPF4 PCSK1 MRPL23 MUCL3 CAPN6 MROH2B NT5E BNC1 ZCWPW2 ANO4 KHK MEPE DACH2 DNMT1 KCTD4 SEMG2 PTGS2 CYP3A4 A2ML1 SHCBP1L HSPA12A CFAP65 PCDH10 KRT6B CFAP46 TLR3 RTL8A ELSPBP1 CISD2 CEMIP C16orf86 RLBP1 MTA1 C4orf50 SLC6A3 IGDCC3 KPNA5 STK4 TMEM182 ZNF160 LIN37 ARHGEF26 CBFA2T3 DLG5 NKAIN2 SEL1L2 ANKRD49 ADAM8 LRRTM1 PRPH2 CORO2A DYNLRB1 MEP1B MFHAS1 NAA15 CENPL FGF12 ETAA1 WDPCP C9orf72 GALNT1 FNDC7 BBS2 PLCB1 SENP7 HIPK3 LYRM2 DNAH6 RNGTT SERPINI2 OR51A4 STARD9 HYKK SLC22A17 MYH15 CCNI RAB11FIP2 SCAMP2 NKX2-8 SEPTIN5 COL18A1 CPEB4 LTBP4 COG1 WAS BAZ2B TANGO2 DDA1 GABRB3 SBK3 SIX5 CFAP54 DTNA UQCC4 NFAT5 ASAP1 IQGAP2 PDE4D KIFC2 CDH19 TMEM178B LHX2 NOX3 IRS4 SLC22A25 ZNF37A SSBP3 MOSPD3 GPR26 PATJ KCNJ4 ZNF567 HS6ST2 DIS3 VWA8 ANKRD62 NCKAP5L SMIM9 FAM184A SLC38A6 OR2A2 ARL4A SLC26A3 STAG2 MYO10 PSMA6 KLHL29 PCSK7 MROH9 GPC5 DSG3 NAALAD2 MYH1 ZNF574 ERN2 GKAP1 ADAM32 HAUS6 DAZL APC NR2F6 TACR1 STRA8 CPD C11orf68 MEGF10 TENT5C AP2B1 STRN3 INTU GNB4 GAB4 OSCAR LRP8 RYR2 ATP6V1B1 FCRL4 POLR1F BRD9 KLHL27 MUC17 GLI2 HBM PDZD2 ITPR1 ST8SIA2 SPATA18 AADACL4 LNPEP NOS1 FILIP1 CAMSAP2 NBPF20 KBTBD6 TNRC6B HDAC7 ATP8B1 SEC14L4 SNAPC3 PTPRE IP6K2 FKBP5 CD37 ZNF653 ZNF429 MTDH HYAL4 ATP2B1 KIF5C DMGDH BLOC1S4 MYO16 KRT5 MYH7 SLITRK2 TMTC4 LRRC9 ZNF296 METTL8 ZFHX4 EXOSC4 LRRC8C GDA MUC3A TRPA1 SVIL TACC2 OR52N4 TXNDC11 BLTP1 CNKSR2 STOML3 FERMT3 SERPINA4 SLC36A2 GRIK2 RANBP3L KLK15 CHRNA1 ZNF543 MYH14 CLMP SCGB1A1 CARNMT1 AFG2A LNPK TGFB1I1 MUC12 TRIB3 COL9A1 ATAD2B CLEC1A SFT2D2 NAA11 STMN4 TSC22D4 USP53 CHRNA4 AGBL4 EXTL1 OR2G2 LIPK SLC24A2 AKR1B10 RHOU KDM5A DNAJB14 TET1 METAP2 PCDHGA8 IFNA7 OTOP2 SMIM43 MYO5B CYRIA HOXA13 ZDHHC20 WWC1 ABCD2 THAP8 EYS SCAF8 SEC11C WDR1 ANKIB1 SESN3 COLEC12 CXorf58 TOGARAM1 GPR15 ZNF365 ADAMTSL1 CHRNB2 CCDC136 PTPRH NIPAL3 MYL4 UBR5 ADGRF5 CCDC144A FMN1 TUT7 CREB5 BAG1 STRADB MKRN1 AHCYL1 NOXRED1 PCDHB13 PPIP5K2 OAZ1 ARSG DPYS CZIB ACAN TGM4 IREB2 DMAC2L LCOR ZNF225 TXNDC16 PIM1 ZNF813 RPL9 FGD6 STC2 SPACA1 ADRA1A CBLB RICTOR MCOLN3 FRAT1 ARL17B IL17RD NAALADL1 OR10K1 CLCA4 NOM1 AKAP4 ID3 MIB1 SLC16A7 COL2A1 CDH22 SPOP CLRN1 CHIA FBN3 DCAF10 ZBTB10 BHLHA15 BRDT MZT2B ANKS1B IL1RAPL2 RETN CCDC180 RBM24 PTPN2 NEK10 PRKAR2A RALGPS1 SEPTIN11 TNNT2 ECH1 STK25 KIAA1549L PLEKHA1 ARSF ST3GAL1 CHGB LRPPRC FLCN STC1 CDKL3 ASTN1 EML5 ARHGAP26 VWA2 ZNF644 KRTAP9-3 CACNA1F ZNF207 SACK1C UBN2 LAMA1 ZYG11B ARHGAP20 HILPDA TMEM145 PLCZ1 SPDYA KRT26 PEX5L CDHR4 DLG2 IFITM2 HBG1 CCP110 SIM1 GGT7 CRABP1 CACNA1E ERBB3 VPS8 ARHGAP5 GCNT2 DDX18 APOBEC2 CDC40 GREB1L TPMT MYL11 GOLGA6L4 DENND4A C11orf65 LRRC31 MASP1 DYNC2H1 CRB1 SACK1B PRR5 AKAP7 UBE4A GALNT7 SPINT4 TNFRSF1A DCLRE1C SP100 AADAC FOXO3 SCIN ACTG1 FCAR RYR3 NEB MYH6 IFNK SLC10A1 SEZ6 NOTCH2 PABPC4 ZNF318 MARF1 P2RY4 APBA3 MPHOSPH9 IMP3 KDM1B C6 KRR1 TANK HEPHL1 SRGAP3 ZNF672 MYH4 USH2A SOX6 HRH2 LAMA3 ZNF148 ZNF445 MYO6 KRTAP13-1 RGS22 CEP78 TRIP6 UNC79 ZNF224 CPS1 SLC17A8 BEST3 TEX11 CSRP3 KBTBD8 ADRA2A RGPD4 KRT83 ANKRD61 BABAM1 GALNTL6 CCR4 CMKLR1 CORIN KLK5 TOR2A IL1A MIMS2 MRTFB BBS7 NF1 FSHR ADH4 TMEM200A GTPBP3 RAPH1 PDE10A FRZB DSP AHNAK2 STK3 HECW1 PABPN1L STX17 C4orf36 ZNF704 NALF1 GFOD1 ACAP2 DUSP26 AK9 EBPL ZNF621 KLHL11 DMXL2 PKN2 APPL2 CAPN14 GFM1 KASH5 DSC1 SLC12A3 MAPK4 HYCC1 GRHL2 SAGE1 BCL2L12 BCL2L1 PUS7L DNAAF11 DCAF7 ZBTB44 TRIM13 KAT6A SYK PCM1 NAA16 ANKFN1 SLC4A8 PPP1R16A RFX6 DENND10 MECP2 ACSBG2 RAB27A COQ8A CBLIF PDE7A CELSR2 DNAH11 CSPP1 CYP2R1 TAF1 HMCN2 TNR NMNAT2 ANKRD30B TRDMT1 PAPOLB ADGRV1 NCCRP1 GHDC ZBTB32 MEGF9 SLC5A1 C12orf60 IZUMO2 TBR1 AHR GRM6 STRN4 THAP2 BPTF ZNF320 SSX7 PDZD9 PLEKHA8 SMC4 PCNX1 FHOD3 ATP1B4 ADGRB2 KRT15 BRCA2 MAPKAPK3 SACK1F SP4 SLC20A2 KSR2 SNX31 TENM2 MYPN RABGGTA PHF21B ARHGEF28 JAGN1 KRT82 TRPC1 MAGT1 CACNG6 BANK1 MGA DIO2 TMEM151B PPEF2 ERVV-1 KIF16B NWD2 TOPORS LRTM3 CAGE1 DCDC1 CDH18 PRG2 TBC1D4 KRT1 TMEM175 ISCA1 TOX3 CCDC142 ITPR2 ADAMTS16 ATP9B DOCK5 GUK1 EFCAB8 TSGA10 LRBA GMCL1 GALNT16 RABL6 CIMAP1A TLR10 NR2C2 PAPPA2 USP13 ZNF513 MXI1 MYO9A PHF5A STRC GJB7 HFE TRIM58 CEP85L IRAK1 DUOXA1 ASB5 CLUL1 PHLDB2 GLRA1 IL1RAPL1 WDFY3 HYCC2 OR51I2 CYB5D2 C16orf89 DOCK9 ARSJ DRC5 DSG2 SPATA31H1 RIOK3 RNF169 H2AC20 ZNF175 NLRP9 FAT3 EVA1A CDK2AP2 PCDH15 ATG14 CATSPERT RFK CLDN16 FRMD7 DIAPH2 ZNF575 PDK4 ACVR1B HAPSTR1 EPX PLEKHM3 KANK2 BBIP1 NFATC2 GCNT7 ADCY8 UBXN7 NFIX EEF1A2 ATP6V0A1 HMGCLL1 CACNA1G FYB2 NELFA MYOD1 NEGR1 NRSN1 WRAP53 MYDGF SLC26A9 ANO3 CASR DRD1 NLRP4 BICRA ATP5PD ZNF787 CLNK C21orf58 ADGRF1 NPHS1 TENM1 C8A CNRIP1 PER3 DOCK3 CSMD2 KLHL32 TNFRSF17 SALL1 NICOL1 ADCY1 ERBB4 KLRD1 MSL2 ZNF154 WWP1 SLFN12L KCNN2 HBZ ZDHHC12 CCR9 CTU2 HBG2 WDR82 PTPRD ZNF439 WDR70 GPR85 DNAH7 PDE3B C14orf93 THBS2 ARHGAP22 DENND4C ESYT3 SCAF1 PCLO ZNF236 PAX3 PTPN14 OR6C4 IMPA2 CPT1A ZNF736 HAX1 MYBPC1 CRMP1 FBXO9 SPHKAP SCML4 GFPT2 GVQW3 N4BP2 TNNI1 PTCRA ASB18 SPANXD KLB DYNC1I2 SLC22A7 PPIF CACNB2 OVCH1 LRRC49 GREM2 RFX7 GABBR2 PAG1 NHLRC2 DNAH8 HEATR5A APOL5 TP63 TCHP MYEOV MTF2 SCN11A ATP5F1A DNAJC22 VAX2 PLD3 RARA CPNE8 KRT16 CRK TSTD1 CTSB SMARCC1 SLC15A3 GLP1R ZYX MGAT4B ANGPTL3 SLC22A8 SFTPC JAKMIP2 GSDMC COL6A6 IMPG2 PKHD1L1 FOLH1 SLC14A2 MCC FRMPD1 TMEM259 KIAA0825 ERICH3 AIPL1 RIC1 TRIM28 ATXN1 GCC2 GHRHR TMEM240 ZNF526 FAM133B GAS2L3 GSTA2 ACP7 LRRK2 BMPR2 ITGAV BCL11B IGFN1 DAXX TCP11 GPR155 MAZ ATF4 BIRC2 PHF23 WEE2 UBA6 EIF5 CPM OR6C3 SUDS3 MED23 TBC1D19 FMN2 PTH1R FAM135B CTNNA3 ZNF560 CYP3A5 DZIP1 EPB41 LZTS1 DOCK7 SYCP2 P4HB SLC5A7 AKNAD1 CLCNKA GP2 RFX3 ELF2 NFIA ZKSCAN8 NPAP1 OR4M2B STMP1 KLK7 SLC15A5 TMEM260 CDC42BPA ZC3H11D MYSM1 GRM5 G6PD DDX47 BMP6 ANKRD17 SRRM4 AMOT ITSN2 ASIC3 MTUS2 NRK ADAM29 PTPN3 OR2T12 SEPSECS PIK3C3 ADM2 UBR3 IBA57 TRIM33 MYH8 SPECC1 NCR3LG1 SLC25A37 SECISBP2L DLGAP1 ZNF814 SLC38A8 ZNF551 ITIH6 PSMC4 RAB29 TSPAN5 UBE3A NR3C1 GUCY2F TEC CRLF3 SYT9 PSORS1C1 ZKSCAN1 NUTM2F SBSN CLMB ROPN1B MYBBP1A RALGPS2 HIVEP1 ALG6 CACNA2D1 CEACAM5 TMEM252 DUS1L TMEM184B SYNE2 CASK ASXL3 C6orf47 MAP4K4 PCDHA10 SCN7A PCDHGC5 CLCA1 SYNE3 HMGXB4 CATSPER4 TNMD IMPDH1 FUS UGGT2 VWA3B BCO2 EPB41L5 TRIOBP SLC1A1 SLC39A10 C18orf54 ACP2 GATA6 IGSF22 ATRX ARHGAP21 DNAH3 KLF3 TCP11L2 TEX35 PNMA8B CA13 CUBN TULP2 UBE2D3 SPEF2 CEACAM16 DCAF12 C5orf58 RAB33A CACNA1D TMEM129 SLC6A13 MYO1H UBXN6 TH ZNF282 C1orf159 OR2B2 SORCS3 SI DMD L3MBTL3 TMEM245 MTTP LAMC2 EBF2 ABCA12 KCNS2 APOB GFPT1 PTPRR BTLA LONP2 KDM3B COL25A1 FGF5 BDP1 CTNND2 ENO4 HELZ TNFSF13B CMYA5 PHEX PCNX2 SLC14A1 TMPRSS13 E2F2 CRYZL1 COG3 H2BC26 VAX1 ELOB NLRP13 PTK2 DSPP HJV BIVM GABRG1 GPATCH2L PRR15 HRNR WASHC4 ILDR2 ACSL4 PTPRQ TSHZ1 OR1D5 DDX6 LDHC ALAS2 TOPAZ1 TTBK1 OTOG ATM IFNL2 GNAT1 ZNF705A ADGRG4 ROCK2 DUOX2 IPO8 GNAT2 NWD1 CFAP58 CPSF1 OPHN1 ADGRF4 TMT1A FBN2 H1-4 CLDN4 SORL1 NUBPL GPX3 RXRG PLEKHH2 DDX21 SPTLC2 SH2B2 RNF122 ERC2 NT5DC2 ADPGK RCOR3 C14orf39 GID4 GTF2IRD1 PLEKHM2 SLC30A2 ZNF292 ABHD18 AHRR SEMA6C OR1Q1 SLC39A12 EVC2 MPV17L2 USP32 WDR72 HSD3B2 ZNF771 CNGA3 PRKAG3 PABPC3 PPM1N PRKAR1A PZP MRPL36 ARHGDIB AXDND1 PTOV1 ABI3BP ZNF230 HYDIN TTN NRM ARSH C2CD2L SPAG4 ZNF3 ZNF397 PAFAH1B2 AKR1B15 MORC3 CD34 BAZ2A UNC45B FBXL6 SEMA3E DNAH9 TNRC6C FER1L6 LCA5L GDPD4 DAAM1 KLHL3 GRIA2 ARL5A KCNK2 CADM2 CEP192 GRIN2A LRRC61 NOBOX PHF20 RBSN GALNTL5 DPP8 MED12L ZFP57 CC2D2A DSG4 TCEANC2 AXIN1 SCUBE3 RGPD3 DSG1 FYRD1 PDPR ABCB4 KRT76 GABRG2 KRTDAP ADAM22 KRT33A MAGI3 ALYREF DUS3L EGFL6 INTS15 NOL8 CCDC25 CHGA LCTL MED13L ENSA CFAP61 ZNFX1 LMO3 DPP6 ARID1B NTHL1 NEUROD6 PCED1A MMP24 OPTN ZNF699 KCNV2 EPHA7 GLMP MIGA1 ZBED6 DCHS2 CNTNAP2 SOX18 MPP3 SLC3A1 SERAC1 TMEM235 FOXP1 TNRC6A PHLPP2 PIGX CEP112 TRPM7 CCNJ ANKRD13A NALCN ABHD17A ARHGEF19 C2orf78 ZEB1 S100PBP SMAD1 AICDA GPR87 PM20D2 CDKL1 CACNA1S PFN1 RAB41 PAGE2B NPNT EXOC4 C11orf58 KLHDC10 IL17RE ANKRD36 KRT32 DIP2B SRRM1 CNTNAP4 TRMT9B SERPINB4 ZNF579 SLC10A2 IGFALS FMNL2 SYNGR1 OPRM1 ZNF836 BNIP3L RNH1 FRMPD4 OR2B11 HMCN1 C18orf63 OR10H4 UTP14C VPS72 B4GALNT4 CHCHD10 F9 GPRC5D CDK17 UBQLN4 ANGPT4 MORN1 TMEM223 CIMAP2 ISM2 STAT4 OR11H12 LENG1 RALBP1 TFDP2 ATF6 NRIP1 FGF6 PI3 PEG3 RACK1 NDUFAF2 ANKRD18B PRSS37 AGO4 PPP6R2 C5 ZNF473 SRP72 PSG5 TMEM80 VN1R2 OCA2 SLMAP SPG11 GOLGA8G CDYL POSTN SLC4A10 ZNF714 ZNF25 ZAR1L TLE6 SLC35E3 SORCS1 SCRIB GRID2 WNK2 ZEB2 MEF2C PLXNC1 ARL14 IGF2BP1 LRRC37A SLFN14 F10 HEATR4 GOT1L1 LMOD3 IPO11 KAT2A RP1 KHDC4 TAS2R31 SCEL APOH SNCA BTBD2 TAS2R41 IRF7 GCNT4 NIPBL NLRP8 TNIP3 SLC30A7 DNAAF9 SEMA4G CPA4 FNDC3B HPSE2 PIM3 TERB1 ZCRB1 FBXO21 C12orf56 HHLA1 HIVEP2 TSGA13 MDM4 COMMD5 RASGEF1C PRRG4 ANK3 PRTG NSD3 ICOSLG SLC17A6 DCP2 HHIPL2 PHF14 DSEL ZNF865 SENP6 MAMDC2 AP2S1 GRHL3 CLASP2 CFDP1 PAX7 SCUBE2 YIPF6 SACK1A MAK RGS14 CCDC186 ANP32E TSPAN31 ITIH2 PTAR1 SHROOM3 DGKH SBNO1 CDH8 ZNF805 PCBD2 FAT1 SCN3A SCGN EIF2AK4 PHF1 TNIK ZSWIM2 NNMT MKLN1 SMAP1 SHC4 CDH16 SLC2A14 LMBRD2 TSPYL2 SF1 UBQLN3 SH3RF2 ZNF541 ACSM2A RSBN1 THADA CCND1 SUV39H2 SOX30 KMT2E IER5L CFAP221 MECOM C19orf67 CD248 BAIAP2L1 GPATCH8 DACT2 PRMT8 SLC9A2 ACKR1 CDH13 MARCHF1 ERAL1 KIF3B OR51B6 ARAP1 TRDN TSHB FRMPD2 TFPI2 SRSF9 L1TD1 TMC5 SH3GL3 ATP2B3 RASGRF1 EPHA4 ASRGL1 SPATA21 CYP3A43 UGT3A1 SAMHD1 CCZ1 FAT2 SPINK2 LPA CDA AREL1 PRDM14 SMCR8 KLF12 MAS1L PPAN TOMM5 C2CD4B RYR1 PDCD7 FAN1 H3C13 GAL3ST3 PCYT1A GPR139 TXNDC5 FREM2 SLC2A8 EIF3J MGAT1 PAPOLA KPNA1 ALPK2 SLC6A11 AP3S2 ACSL6 TRPT1 ATF7IP RPUSD3 DOCK8 DLG1 POMK SOX4 CELSR1 ZFHX2 RBM27 ABCG5 BRD10 P3H1 FOXRED1 EPC2 PTPN13 HRG COL4A3 ECD PSG1 PIK3CA GPR50 DPEP1 ZNF347 CAPN5 EIF2S2 ALMS1 LAMB4 ADAMTS12 SLC39A13 RGSL1 BRAT1 FRMD1 NRAP CBFA2T2 DRD3 DNAJC6 VWCE CCNDBP1 PRDM9 CEP120 PRAMEF1 ITGB6 CFHR5 PIK3C2G ZNF462 TMPRSS11A ACADL VPS51 MMP3 FUOM ANAPC2 NUCKS1 BNC2 SLC4A4 RB1CC1 FOXN1 ADCK2 HBA1 SLC12A6 CCNB3 SLC16A12 ANKRD31 TASOR NAB1 IL12RB2 FARP1 GOLGA8R PWWP2A PCDH19 SNX18 TASOR2 YDJC HMBOX1 LRRC66 INMT CYP3A7 VPS13C LYST ITPKA SLITRK6 SCG3 BARD1 GPR156 SV2C ZFPM1 PABPC5 PIEZO2 NCOA1 JMJD1C DIP2C PRR11 KCNQ3 SDCCAG8 C4A PPP3CA ZNF724 ULK4 SLC2A12 AKAP9 BCO1 PLCXD2 SERPINA12 RIPOR2 HELB SKOR2 RSRC1 AGTR2 HMGCS1 PPP1R12C ZNF493 RORA FAM174A OR6V1 GCLM PSMD1 NPC1L1 LGI1 TRIM23 UTRN EDEM3 ZBTB43 ITPRID1 RSPH10B2 NAPG RANBP17 NFASC PXDNL TBC1D10B CAND1 RAC3 GABPB2 CHST11 C11orf24 SGCE SNCAIP PRR3 STEAP4 TDRD1 DCC MTMR9 ALK ADCYAP1R1 RNF24 DSCAM HMGCR BOLA1 SHISA9 IDO2 SERPINH1 TAX1BP3 CACNA1B EPHB2 CENPE ANKRD44 CFAP47 TEX55 EML6 PHACTR4 KRT85 FAM9A CCDC18 ISG20 CFTR GPR157 CILP2 SHPRH ABL2 SEC61A1 RAD52 GADD45B REV3L ATG12 LIX1 AGO3 KIF1A PCSK5 FBXL13 BBX MED19 KCNA1 OR10A3 POLD1 ABCF3 GRPR CNTLN BMPR1A FAABTP ZDHHC24 MFSD12 GRK6 MYOC SNTG2 ISOC2 MUC6 CEP295NL POU6F2 PSME4 PKHD1 ARHGEF12 CHD6 CD84 CEP350 SART1 CD96 MYO3B SPR GALNT10 KAT2B LRRC58 GAD2 ROS1 PNPT1 ANGPTL5 KRIT1 NMUR2 TNK2 WASL PCDHA1 ABHD13 TTBK2 DYNC1LI2 CLIP1 C3 CATSPERB GGT1 BPIFB1 KCNB2 ARHGAP40 CEP295 GPRIN3 PRDM7 UROS KCNJ6 PLEKHA5 GSAP ZNF395 MEX3D LRRC8B NUGGC PAMR1 SCT RASEF PHF20L1 PRDM13 PGAP2 ASCC3 PKM SLC60A2 RC3H1 APOBR SLU7 FOXK1 HOXC13 FRAS1 MAP7D1 TFF2 HCRTR1 MINDY2 GMDS DMBT1 GPR158 TMEM106B PTPRF MEI1 QKI XDH JAK2 PPL RPS6KA3 HBQ1 MARK3 ERBIN CCDC91 RTL1 B3GNT5 ZNF768 C1orf35 MLPH BIRC3 DERL3 SLC6A7 ULBP3 MYO1A CA5A SCAF11 MKRN3 CMA1 NUTM1 FAM120C FOXL1 OR2T1 OR1I1 PPP1R42 ATP11C MFSD11 MAP7D2 DHTKD1 VTI1A TRIM22 OSBPL1A EMC3 OGFR CES5A LPP MTREX CFAP43 ENPP1 GRIK1 NEIL2 TMC2 F2 ZNF432 SCN10A VPS41 NMT2 INPP4B RHBDL1 ZNF354C SYT15 TCHHL1 EIF4A1 NEK1 TBC1D21 FGL1 ADAM18 RERGL GRM3 ZNF417 ZNF682 MAGEB1 RNF6 NDUFB7 RITA1 OR10A2 SLC6A5 COX5A MIXL1 EDN3 LYRM7 ENTPD1 GP1BA PLCE1 CHD9 ASH1L SDC1 ZNF729 SLC13A5 RBFOX1 AKAP13 ZFHX3 KRT19 TBX3 SCN2B NLRP5 XRN1 RO60 FLNC PAX4 DPY19L3 VWA3A NHLRC3 OR12D3 SYT16 RHCG PDC LDB3 EPB41L4A PANX3 PRAMEF4 CECR2 TGM7 TMPRSS15 ADAMTS18 SLC17A2 CHD2 MAP1S CA5B PRR4 OTOA CEP164 GABRA1 PPP2R3A FGA SLC28A2 GDE1 KIF5B IKZF3 ELAVL4 SYTL2 PTPN4 PPM1E TAS2R30 FAM171B PP2D1 CADPS CD274 SCN2A SLC25A6 GNRHR TLCD3B MYL12A ZNF536 WDR87 PPP4R4 SPAG9 CCDC24 ARHGEF16 CRY1 HERC4 WSCD2 DNAJB2 EPHA5 ZMYND8 CLIC5 KIAA0753 BRWD1 KIN REL RPRD1A MAP3K13 ETNPPL WDR17 KCNH1 GOLGB1 MYL6 GARRE1 COL4A6 HBA2 DDX28 CHD8 MAPKBP1 MYH13 IGSF10 KLK11 EYA4 EHBP1 MFN1 HDAC9 GAL3ST1 OR10Q1 PDLIM1 SPI1 HECTD1 SLC47A2 ZSWIM6 LAMA2 SEMA3C EEF1B2 GRM7 SYDE2 NPAS2 CIMIP2C TP53AIP1 KIAA2013 RSPH3 MYOCD SLC2A4RG FAM13A DHRS2 SNTB2 ANK2 ACE2 CAPN1 ROBO1 PBRM1 TMEM86B PDS5B TDRD5 TMT1B CAMK2D ARAP2 SELE ATP4A FCHO1 UHMK1 CMTM6 BORCS7 TSBP1 LRRC37A2 AGO1 MBOAT2 OSBPL8 STK31 PRPF40A TNS4 RNF145 SPTBN4 NME6 SEMA5A CDON MACF1 TRPV5 APOL6 PHTF2 KRT75 PDE8A WNK3 PDE11A DDX53 IGSF1 RGS9 HAVCR1 FBXW7 GRIK3 COL9A2 ST18 SCLT1 SPINK5 ACSM4 PKD1L1 SLC15A1 AMPH TAS2R50 THEM5 NAT14 FLG COPS7A FANCM HOOK3 SLC22A2 PCDHB12 CNTN6 TAAR5 PIAS1 HEG1 SLC22A9 GCM2 MIER3 SLC35A3 ADGRL3 RIMS2 BTAF1 MMS22L MEIOB ARHGAP36 B4GALNT2 CNNM1 MRPL12 KRTCAP2 SGIP1 USH1C RBM44 SPATA4 HID1 KMT2C SRGAP1 ADGRD2 SRL BTBD18 ANKRD30A S100A13 SNX13 HCN4 DDI1 MAB21L4 SPAST ECT2L SCN1A ZNF253 TTC6 SCML1 RNF17 CGNL1 LOC124900286 MAPT ERICH6 CHRNA9 TRPS1 PPP2R5E DUSP15 HTR2B TLR7 ATOX1 HSD17B11 UMOD TUFM FOXN3 SCTR BRINP3 CDC5L ANXA11 NLGN1 GALNT8 KMT5C ADAT1 DSCAML1 GABRA3 FAM170A SYN3 GAGE2A OR2M7 HEBP2 TBC1D32 PIWIL3 CD109 RASA1 COPRS ADAMTS6 TLL1 MDK ZSWIM1 MYO3A RAD51AP1 DGKB DNAH14 KIAA1210 CLN3 CHPF TMEM41A MYF5 CCDC30 XIAP ANGPTL1 CAPZB COL4A5 SLIT2 P2RX7 MUC2 KMT2A FSIP2 RPL7L1 ADGB KRT6C GRAMD1A OR10H5 FAM169A SPATA31G1 HTR1A RC3H2 KIF1C
Column: BJH-193-160-s001.xlsx-PreASCT_vs_EOC6-Gene_id

Paper: PMC8048685 (part 2 of 3)
